Paper: PMC9925821
Source: Rummagene, which extracts columns of genes from supplementary tables. Genes are given as human symbols even where the study used another organism, and not in the table's order.

Column: 41419_2023_5629_MOESM3_ESM.xlsx-Foglio1-Gene_name
Caption: the list of putative FKBP51-interacting partners, yielding the inventory reported in Supplementary Information, Table **S1**  Table S1
Genes (377): PHB1, PDIA3, RELL1, CALHM2, WWP2, DYRK1A, VKORC1L1, H3C1, MYL6, ARHGAP17, HCFC1, IFIT3, CDK2AP1, CAVIN1, MYO5C, TIA1, DHDDS, KDELR2, FEM1B, HDAC6, KRT74, EP400, NDUFAF7, HELZ, CORO2B, C9orf78, PSME3, ICAM1, SYNM, GET3, CPNE1, INPPL1, CTSC, PLPP6, ME2, ATP2C1, EBP, ICA1, SPART, C19orf47, EPS15, WRNIP1, GPATCH11, MAP3K5, CCDC93, ANK2, CEP290, ASH2L, MRPS23, DNAJC1, PREB, TLR3, STX16, SMC5, NOA1, MTCL2, PPP4R3A, RNF40, SAP30BP, ZMYM1, TAF2, NHERF2, HTT, CHSY1, BCL7C, MTX2, DAZAP1, TFAP2C, POLE, UBA52, ZNF655, USP12, TLE1, PSMA8, YWHAQ, PLK1, QRICH1, NEFL, PFKFB4, CCDC22, ZFPL1, PLCH1, PRKRA, VRK1, CASP14, DHCR24, RAPGEF1, SLC27A4, ITSN2, MRM1, ZNF638, ABCB10, HMCES, SBNO1, CDH13, RNPC3, DPH5, DOP1B, SRPK2, MT-ND1, XRCC1, ECI2, DHX34, ZMYM2, BLVRA, VPS8, RPS20, CHORDC1, IFT81, GPKOW, ENO1, VPS54, KCNN4, ALAD, DDX19A, METTL14, SPIN1, NSMCE2, PLEKHM1, CHTOP, IQGAP2, EEF1A1, SLC25A17, ARFGAP1, SMG8, HNRNPK, STING1, NPTN, FAM114A2, MCM4, NRDE2, MED27, MTREX, CTNNA2, RDH10, ERI1, CHAMP1, MED1, PDCD6, KDM4C, SLC20A1, ZC3HC1, ANKRD27, HEMK1, FIRRM, NR2C2, ATP2B1, TREX1, ALB, GLB1, PRMT9, EPHX4, RIOK2, HNRNPLL, PARP2, AKAP1, STK26, PPARG, TFG, SORBS2, EPPK1, PPP1R12A, CUL9, CYTH1, TADA2B, COPS5, BANF1, CSTF2, ERBIN, TRMT44, WLS, MIA3, COPS6, BRAF, CHMP4B, THOC7, PSMB10, RBPJ, USP17L3, ADAR, HEXA, SMC3, MAGEA2B, ATP5F1B, FANCA, CCDC12, MBOAT7, BABAM1, PTGFRN, COL19A1, AIM2, HELB, HAUS7, KRT13, ODR4, APOOL, RCC1, MROH1, UTP6, BAG2, VEZF1, NCLN, ZNF787, KRT27, H3C15, PIGO, H2BC21, ZCCHC8, ARHGEF40, USP10, SPG11, NDUFS8, ARPC5L, U2AF1L4, IPO5, NUDC, RPL7A, MTCH1, EXOSC9, RPS15A, COG8, METAP2, CRYZ, ASAH1, G3BP1, RPA2, ACAP2, PNKP, SNX6, TTN, WASHC4, UBA6, CRAT, MPHOSPH8, ILF2, NKIRAS1, PPIL2, RTRAF, BTBD1, CCT3, GPN3, USP48, PITPNC1, CAPN1, CAPN2, RPS6KA2, IGBP1, TACC1, RRP1B, GPAM, PIK3R4, EEF1E1, RAB11A, EXOC2, SUN1, CLN6, DEK, B4GALT7, AHCY, HOOK2, GRSF1, UHRF1, RUNX1, RPP40, PEX3, TAF7, CYRIB, MYEF2, CTNNB1, SAMD1, RALGAPA1, AIFM2, RPAP3, ACSL4, XPNPEP3, HPS5, CD9, CERS2, EPHA2, TOP3B, RPL23A, TUBA1A, GMDS, PEX10, RPL14, MRPS18B, RBM5, POP1, SPTBN2, SLC30A7, BPTF, SYTL2, MT-ND5, DDX56, DHX40, LRRFIP1, SMG6, HOXA5, OGG1, TGFBR1, TUBB4B, GTF2E2, CNNM4, FAM169A, SACM1L, NDUFB10, GGCX, RNF170, ZNF24, RBM10, ASPM, DOLPP1, RNPEP, CTR9, DBX2, MTFR1L, WDR24, FLG2, THUMPD3, COX5A, RFC1, ARID2, SH3GL1, MTCH2, SLC25A36, AATF, RAD23A, EHD2, PAFAH1B1, IFI44, MAP4K4, LYST, NTHL1, RIPK1, RASAL1, PDK1, DTWD2, CHMP6, PI4K2B, ARHGEF28, EI24, KRT3, UBQLN1, B3GAT3, DENND4A, SRBD1, SLC25A28, ATIC, KNL1, SNX5, MON1B, RIPK2, PIK3C2A, TRIM65, ICMT, MAN1B1, CORO2A, FNDC3A, ARFIP1, PTPN12, CSTF1, MUL1, GDAP1, SASS6, NCAPH2, ZNG1A, TUBA1C, ACAD11, CSNK1E, ZFR, MRPL17, CLPTM1, PCM1, SMG7, MAPK1, RBFOX1, PRPH
